Paper: PMC5931977
Gene lists read by software from the paper's tables and supplementary files (Rummagene). Names were converted to human gene symbols, whatever the organism studied; row order is not kept.

Column: 41388_2017_119_MOESM1_ESM.docx-1-Gene
Caption: purchased from Gene Pharma (Shanghai, China) and the sequences are listed in Supplementary Table **S2**  Supplementary information
Genes (18): HNRNPA1 SRSF3 HNRNPU AQR HSPA4 SRSF7 SRSF1 CDC40 U2AF1 HNRNPH1 CDC5L SRSF10 HNRNPA3 BUB3 PRP4K SRP54 SYNCRIP HNRNPA2B1
